Source: Rummagene, which extracts columns of genes from supplementary tables. Genes are given as human symbols even where the study used another organism, and not in the table's order.

Genes (6): ANPEP, CD164, CD69, ENPP3, IL3RA, PTGDR2
Column: 11882_2018_Article_831.nxml--Unnamed_0
Caption: be used to identify basophils and to quantify their activation by flow cytometry (Table **1**)  Basophil identification and activation markersIdentification markersCD203cCD123IgECRTH2Activation markersCD107a, CD107bCD13CD164CD69p38 MAPK, STAT5

Paper: PMC6244909
